Paper: PMC5739633
Gene lists read by software from the paper's tables and supplementary files (Rummagene). Names were converted to human gene symbols, whatever the organism studied; row order is not kept.

Column: oncotarget-08-105222.nxml--Group
Caption: network provided us with the key drivers of EC, including the disruption of PLCD1, PIK**3**  The top10 significant DEGs identified by signal-net analysis in EC according to betweenness valuePLCD1PIK3R1SULT2B1IMPAD1CYP3A5PTK2MAPK13GATMSHMT1CXCR2
Genes (39): TMPRSS11E, AKR1C1, COL1A2, MAL, CYP4B1, POSTN, SPP1, COL1A1, CLCA4, FLG, CRNN, ENDOU, VCAN, KRT4, MMP12, CXCR2, KRT13, NTS, CXCL8, SCEL, CRCT1, SPINK5, EREG, CEACAM7, ANO1, PPP1R3C, APOBEC3B, INHBA, COL11A1, JUP, CLIC3, MMP10, CDH11, SULF1, SLURP1, KLK13, HPGD, TGM3, ZIC1

Column: oncotarget-08-105222.nxml--Gene_Symbol
Genes (10): BPNT2, PLCD1, CXCR2, CYP3A5, SHMT1, PIK3R1, MAPK13, SULT2B1, PTK2, GATM
